Paper: PMC8045212
Source: Rummagene, which extracts columns of genes from supplementary tables. Genes are given as human symbols even where the study used another organism, and not in the table's order.

Column: 12876_2021_Article_1750.nxml--Gene
Caption: identified using the Pubmed database. Finally, we identified nine CNVRs related to NAFLD (chr3, 5719959**4**)  CNV region associated with NAFLDAPPL1EGFRCCR7NLRP4GSTT1ACOT1CHOPLEPRACSS2
Genes (9): ACOT1, ACSS2, APPL1, CCR7, DDIT3, EGFR, GSTT1, LEPR, NLRP4
